Source: Rummagene, which extracts columns of genes from supplementary tables. Genes are given as human symbols even where the study used another organism, and not in the table's order.

Genes (23): ATP5F1C, ATP5MC1, ATP5MF, ATP5MG, ATP5PO, ATP6V0E1, ATP6V1B2, ATP6V1C1, ATP6V1E1, COX4I1, COX6A1, COX6C, COX7B, COX7C, NDUFA2, NDUFA9, NDUFB5, NDUFC2, NDUFS5, SDHB, UQCR10, UQCRC2, UQCRQ
Column: oncotarget-05-1290.pdf-0-ATP5B

Paper: PMC4012730
